Paper: PMC13502930
Source: Rummagene, which extracts columns of genes from supplementary tables. Genes are given as human symbols even where the study used another organism, and not in the table's order.

Column: v1.xml-Table_2-Protein
Genes (11): SPHK1, ASAH1, ENPP7, ASAH2, NLRP10, SPHK2, NLRP1, NLRP4, C3, CERS5, C5
